Source: Rummagene, which extracts columns of genes from supplementary tables. Genes are given as human symbols even where the study used another organism, and not in the table's order.

Genes (5): CYB5R3 DLAT HIBADH NDUFA9 NDUFB3
Column: 41467_2022_Article_27953.nxml--Unnamed_4

Genes (20): AK1 ALDOA CKM CYB5R3 CYC1 DLAT ETFB HIBADH MYL4 MYL7 NDUFA9 NDUFB3 NKX2-5 PGAM2 PPIF PRDX5 TCAP TNNC1 TNNT2 TOM1L2
Column: 41467_2022_Article_27953.nxml--Unnamed_0; 41467_2022_27953_MOESM4_ESM.xlsx-Fig6a_AF_diff_expr_heatmap-Unnamed_0

Genes (1050): A4GALT AADAT AASDH ABCA6 ABCB1 ABCB5 ABCC4 ABCF2 ABHD12 ABI3BP ABLIM1 ACADL ACADM ACOT1 ACP6 ACSM5 ACTL8 ACTR8 ACVR1C ADA2 ADAM22 ADAM32 ADH4 ADI1 ADIPOQ ADK ADRB2 AGA AGAP1 AGAP3 AGBL3 AGL AGTR1 AIMP1 AJAP1 AKIRIN1 AKR1B1 AKR1B15 AKR1C1 ALDH7A1 ALDH9A1 ALG8 ALOX5AP AMFR AMPH ANAPC13 ANGEL1 ANGPT1 ANK1 ANKH ANKMY1 ANKRD1 ANKRD18B ANKRD26 ANKRD33B ANLN ANO2 ANO5 ANP32E ANXA6 AOC3 AP2B1 APBB1IP APOBEC3G APOL4 AQP10 AQP11 ARHGAP1 ARHGAP25 ARHGAP35 ARHGEF18 ARHGEF40 ARL16 ARL17A ARL6IP5 ARMH4 ASB15 ASB18 ASCC3 ASNSD1 ASPA ASPHD1 ASPN ATG10 ATP1B2 ATP2A3 ATP5F1C ATP5IF1 ATP5MC2 ATP5PB ATP5PD ATP5PO ATP8A1 ATRAID ATXN10 B3GALNT2 BACE2 BANF1 BANP BARD1 BARHL1 BBS2 BCHE BCKDHA BDH2 BET1L BFAR BHMT2 BKGD BLTP3A BNIP1 BRCA2 BRINP3 BRMS1L BST1 BTBD1 BTBD2 BTN3A2 BTN3A3 C11orf71 C12orf57 C16orf89 C1GALT1 C1QL3 C1orf162 C2CD5 CABCOCO1 CABLES2 CACUL1 CADM4 CALHM5 CAMK1D CAPN9 CAPRIN2 CAPS CASP7 CAST CATSPER2 CATSPERT CAVIN4 CCAR2 CCDC122 CCDC126 CCDC158 CCDC32 CCDC33 CCDC50 CCDC57 CCDC66 CCDC68 CCDC7 CCDC82 CCDC88A CCDC93 CD151 CD200 CD200R1L CD22 CDC16 CDC25B CDC26 CDC42EP1 CDC50A CDH11 CDH13 CDK20 CENPP CENPQ CEP192 CEP63 CEP85 CEP89 CERCAM CFH CFI CGGBP1 CHAD CHCHD2 CHD6 CHMP4B CHODL CHPT1 CHRAC1 CHRNA5 CHRNA9 CIMAP1D CISD1 CKAP2 CKMT1A CKS1B CLEC12A CLEC18B CLEC3B CLEC4F CLHC1 CLIP3 CLN5 CLPSL2 CLVS2 CNGB3 CNIH1 CNIH4 CNNM4 CNTN3 CNTNAP4 CNTNAP5 COL10A1 COQ5 COQ7 COX20 COX7A2L CPEB4 CPNE4 CPS1 CPVL CRABP1 CRCP CREBBP CRHBP CRP CRYGA CRYZ CSE1L CSH1 CSRP1 CST3 CTSS CXCL16 CYB5R3 CYP2A13 CYP4V2 CZIB DAD1 DCAF11 DCBLD1 DDO DDTL DDX1 DDX55 DEK DENND4C DGLUCY DHFR DHTKD1 DHX35 DHX9 DIDO1 DIS3L DLL4 DLX1 DMRT2 DMTN DNA2 DNAAF11 DNAH11 DNAI7 DNAJC15 DNAJC18 DNAL1 DNER DNHD1 DOCK1 DOP1A DPT DPY19L2 DRAM2 DRC8 DSC1 DSCC1 DST DTWD2 DTX3 DTYMK DUOXA1 DUS3L DYNC1LI1 DYNC2I1 DZIP3 ECI2 EDEM2 EFCAB13 EFCAB7 EFHB EFR3A EHD4 EIF2AK1 EIF2B2 EIF4A2 EIF4E2 ENPP1 ENTPD6 EPB41L4A EPB41L5 EPCAM EPDR1 EPHX2 ERAP2 ERV3-1 ETV5 EVC2 EXOC2 EXOSC6 EYA4 F2RL2 F7 FABP2 FABP9 FAM107A FAM13B FAM153A FAM180A FAM216B FAM228A FAM228B FAM78A FAT1 FBXL19 FBXL4 FBXO40 FBXO44 FCHO2 FERMT1 FFAR2 FGD4 FGF17 FGF7 FGF9 FGFBP2 FHIP1A FKBP7 FKTN FLACC1 FLCN FLII FLVCR1 FMO4 FNDC8 FRA10AC1 FREM2 FRK FRMD4B FRMD5 FRMD6 FSTL4 FTSJ3 G6PC3 GALNT10 GALR1 GARIN3 GATC GBP3 GCC2 GCFC2 GCH1 GDI2 GEMIN6 GIMAP2 GLI3 GLIPR1L2 GLRX2 GNB4 GNPNAT1 GNPTAB GNS GPC1 GPC6 GPIHBP1 GPR137B GPR180 GPR55 GPX4 GPX7 GRIK5 GRIN2C GRIN3B GSKIP GSTM3 GSTM5 GSTT1 GUF1 GXYLT1 GXYLT2 GYG1 GYPC H2AC6 H2AC8 H3C11 H3C6 H4C13 H4C4 HAGH HAPLN4 HARS2 HAS2 HDAC7 HDDC2 HDHD3 HDLBP HERC1 HHLA1 HIBADH HIBCH HIVEP3 HLA-DRB5 HMGN1 HMGN4 HRNR HSPB7 HYCC1 ICAM2 ID3 IDH3A IDI1 IFI44 IFI44L IFIT5 IFNLR1 IFT38 IFT88 IGFBPL1 IL19 IL32 INCENP INPP4A IQGAP1 IRAG1 IRAG2 IRGM ITGA2 ITGB3BP ITGB8 ITIH4 ITPRID2 IVD JADE1 KANSL1 KATNAL1 KCNA2 KCNC2 KCNG4 KCNH5 KCNJ3 KCTD16 KCTD21 KDM8 KDR KIAA0825 KIF23 KLHL31 KLHL7 KLRB1 KNOP1 KNSTRN KRT7 KRT80 KRT85 KRTAP19-3 LACC1 LACTB2 LAMA5 LAMC2 LANCL1 LAPTM4B LARP6 LARP7 LARS1 LARS2 LCE2B LCTL LGALS1 LGR6 LIMD1 LIN37 LIPG LIPT1 LMOD3 LRBA LRIT3 LRRC10 LRRC37A LRRC47 LRRC58 LRRC7 LRRC8E LSG1 LTAP1 LYAR LYNX1 LYSET LYSMD3 LYZ MAGEF1 MAMSTR MAN2C1 MAP2K5 MAP3K12 MAP3K4 MAPDA MAPK8IP3 MAPRE3 MARCHF2 MAST2 MAST4 MASTL MAVS MCAT MCF2L MCFD2 MCM8 MELK MEPE METAP1 METTL18 METTL4 MFHAS1 MGAT4C MGLL MGME1 MKKS MKRN2 MLLT11 MMP13 MMP20 MNDA MOV10L1 MOXD1 MPDU1 MPHOSPH6 MPP7 MRAP2 MRPL21 MRPL39 MRPL43 MRPL48 MRPL53 MRPL9 MRPS21 MRPS33 MRPS7 MS4A4A MSC MSH3 MSH6 MT1X MT2A MTAP MTARC1 MTARC2 MTFP1 MTFR1L MTG2 MTPAP MTRF1L MTRR MTTP MUC20 MYCL MYO5B MYO6 MYO9A MYOZ1 NAAA NANS NARS1 NARS2 NBAS NBN NCAPD3 NCKIPSD NDRG4 NDUFA9 NDUFAB1 NDUFAF1 NDUFB3 NDUFS5 NEK1 NEK10 NEK2 NEK3 NEMF NEURL1 NF1 NFKBIE NID1 NID2 NKTR NME3 NMRK1 NNT NOAZFP NOC3L NOP10 NOP53 NPIPB3 NPLOC4 NPR3 NPRL3 NQO2 NR1D2 NRXN1 NSA2 NSL1 NSUN7 NTAQ1 NTNG2 NTPCR NTRK1 NUCKS1 NUDT2 NUP210L OMA1 OR10G9 OR10J1 OR1J2 OR2AE1 OR2B2 OR51B4 OR51B5 OR51G1 OR56B1 OR6K2 OR7D2 P2RY12 P4HA2 PAAF1 PAFAH1B1 PARP1 PARP2 PARP4 PATE2 PBX3 PCCB PCDH15 PCDHB10 PCDHB16 PCDHB4 PCF11 PCGF3 PCIF1 PCNA PCNP PCSK2 PCYOX1 PDCD1LG2 PDE10A PDE12 PDE4DIP PDE5A PDE6D PDHX PDZRN3 PDZRN4 PERP PEX6 PEX7 PFDN1 PFKFB2 PGF PHACTR4 PHF13 PHLPP1 PHYH PHYHD1 PIGK PIGN PIK3IP1 PINLYP PKD1L2 PKDCC PLA2G4C PLA2G5 PLA2R1 PLAGL1 PLCE1 PLEK2 PLEKHH2 PM20D1 PNLDC1 PNMT PNPLA1 PNPLA8 PNPO POFUT3 POLE3 POLI POLR1A POLR2C POLR2D POLR2L PON3 POPDC2 PPA1 PPA2 PPIC PPIL2 PPIL3 PPP1R21 PPP1R3G PPP4R1 PPP6R2 PPT1 PPY PRKACB PRKCA PRKN PRM2 PRMT7 PRR14L PRSS35 PSD3 PSMC4 PSMD13 PTBP3 PTGR1 PTGR2 PTGR3 PTN PTPN5 PUM2 PXDN PXDNL PXK PYROXD1 QRICH1 QRSL1 RAB12 RAB24 RAB2A RAB3A RAB7A RABGGTA RARS1 RASGEF1C RASL11B RASSF8 RBIS RBM33 RBM6 RBP2 RCHY1 RELN REP15 RFK RFWD3 RGS6 RHD RHOBTB1 RHOH RIC8A RIF1 RIMBP3C RLIG1 RMDN3 RNASEH2B RNF144B RNF167 RNPEP RO60 RPF2 RPL22L1 RPL36AL RPL8 RPP14 RPRM RPS14 RPS16 RPS2 RPS23 RPS3 RPS6KA5 RRN3 RSL24D1 RSU1 RUFY3 RUMY1 RWDD2B S100A1 SACK1B SAG SAMD9L SAMM50 SBF2 SCARA3 SCGB2B2 SCML4 SCPEP1 SCRN3 SCUBE2 SCYL2 SEC23IP SEMA3E SENP5 SENP7 SERTAD4 SETD9 SF3A1 SFRP4 SFXN2 SGCB SH3BGRL2 SH3GLB1 SH3TC2 SH3YL1 SHLD2 SIDT2 SIGLEC15 SIRAL2 SIRPA SIRT3 SLC15A2 SLC24A2 SLC25A12 SLC25A27 SLC26A3 SLC26A9 SLC27A6 SLC2A10 SLC35D1 SLC35E2B SLC35F5 SLC44A5 SLC6A1 SLC9A3 SLC9B1 SLC9B2 SLCO1A2 SLFN5 SMC2 SMDT1 SMIM8 SMLR1 SMPDL3A SMYD3 SMYD4 SNAI2 SNAP29 SNAPC1 SNRNP27 SNRPC SNX19 SNX2 SNX3 SNX6 SOCS5 SOCS6 SOSTDC1 SPATA20 SPATA6 SPATA6L SPATA7 SPATS2L SPHKAP SPINK5 SPRR2F SPRYD4 SPTLC2 SRGAP3 SRP72 SRPRB SRR ST6GALNAC2 STAMBPL1 STC2 STEAP2 STK17A STON2 STPG1 STRN STX8 STXBP4 SUCNR1 SULT1C2 SULT1C4 SULT4A1 SUPT3H SUSD4 SVIP SYCE2 SYNE2 TAFA5 TAPBPL TAS2R10 TAS2R13 TAS2R14 TAS2R20 TAS2R31 TAS2R46 TAS2R50 TAS2R7 TAS2R8 TATDN3 TBC1D19 TBX6 TBXAS1 TCN2 TCTN2 TDG TDRD12 TDRD6 TENM2 TENT4B TES TET2 TFB1M TFPT TGFBR3 TGM3 THBS4 THG1L THNSL2 THRB TIFAB TIMCC TIMM10 TIMM22 TLR6 TLX1 TM2D1 TM2D3 TMC3 TMEM106B TMEM114 TMEM116 TMEM128 TMEM143 TMEM163 TMEM165 TMEM176A TMEM176B TMEM181 TMEM182 TMEM185B TMEM186 TMEM209 TMEM220 TMEM232 TMEM44 TMEM50A TMEM50B TMEM63A TMEM80 TMX4 TNFRSF18 TNFRSF19 TNFRSF21 TNN TNRC18 TNRC6C TOMM6 TOR1A TPMT TPRKB TPT1 TRAF6 TRAK2 TRIM66 TRIP12 TRIT1 TRMT61B TRPC1 TRPM1 TRPT1 TSNARE1 TSPAN2 TSPAN9 TTC3 TTLL11 TUBG2 TULP4 TVP23A TXNDC17 TXNL1 TYSND1 UBA6 UBAP2 UBE2D3 UBE2G2 UBR4 UCHL3 UFSP2 UGT2B4 UNC13C UQCRQ USP6 USP7 UTP20 UTP6 VAMP8 VASH2 VAT1 VCAM1 VKORC1 VLDLR VN1R1 VPS13A VPS8 VPS9D1 VSTM2L VTN VWDE WAC WDR33 WDR59 WDR72 WIPF3 WNK4 XKR9 XRCC1 XRRA1 YARS1 YBEY YEATS4 YIPF5 YTHDC2 ZAN ZBTB4 ZC3HAV1L ZFAND2A ZMYM1 ZMYND12 ZNF107 ZNF132 ZNF148 ZNF227 ZNF232 ZNF264 ZNF266 ZNF322 ZNF385B ZNF391 ZNF404 ZNF429 ZNF507 ZNF518B ZNF525 ZNF589 ZNF622 ZNF638 ZNF641 ZNF653 ZNF660 ZNF671 ZNF800 ZNF804B ZNF83 ZNF853 ZNHIT6 ZSCAN23 ZSWIM7 ZYG11B
Column: 41467_2022_27953_MOESM4_ESM.xlsx-Fig1a_eQTLs_atrial_appendage-Gene

Genes (1039): A4GALT AADAT AASDH ABCA6 ABCB1 ABCB5 ABCC4 ABCF2 ABHD12 ABI3BP ABLIM1 ACADL ACADM ACOT1 ACP6 ACSM5 ACTL8 ACTR8 ACVR1C ADA2 ADAM22 ADAM32 ADH4 ADI1 ADIPOQ ADK ADRB2 AGA AGAP1 AGAP3 AGBL3 AGL AGTR1 AIMP1 AJAP1 AKIRIN1 AKR1B1 AKR1B15 AKR1C1 ALDH7A1 ALDH9A1 ALG8 ALOX5AP AMFR AMPH ANAPC13 ANGEL1 ANGPT1 ANK1 ANKH ANKMY1 ANKRD1 ANKRD18B ANKRD26 ANKRD33B ANLN ANO2 ANO5 ANP32E ANXA6 AOC3 AP2B1 APBB1IP APOBEC3G APOL4 AQP10 AQP11 ARHGAP1 ARHGAP25 ARHGAP35 ARHGEF18 ARHGEF40 ARL16 ARL17A ARL6IP5 ARMH4 ASB15 ASB18 ASCC3 ASNSD1 ASPA ASPHD1 ASPN ATG10 ATP1B2 ATP2A3 ATP5F1C ATP5IF1 ATP5MC2 ATP5PB ATP5PD ATP5PO ATP8A1 ATRAID ATXN10 B3GALNT2 BACE2 BANF1 BANP BARD1 BARHL1 BBS2 BCHE BCKDHA BDH2 BET1L BFAR BHMT2 BKGD BLTP3A BNIP1 BRCA2 BRINP3 BRMS1L BST1 BTBD1 BTBD2 BTN3A2 BTN3A3 C11orf71 C12orf57 C16orf89 C1GALT1 C1QL3 C1orf162 C2CD5 CABCOCO1 CABLES2 CACUL1 CADM4 CALHM5 CAMK1D CAPN9 CAPRIN2 CAPS CASP7 CAST CATSPER2 CATSPERT CAVIN4 CCAR2 CCDC122 CCDC126 CCDC158 CCDC32 CCDC33 CCDC50 CCDC57 CCDC66 CCDC68 CCDC7 CCDC82 CCDC88A CCDC93 CD151 CD200 CD200R1L CD22 CDC16 CDC25B CDC26 CDC42EP1 CDC50A CDH11 CDH13 CDK20 CENPP CENPQ CEP192 CEP63 CEP85 CEP89 CERCAM CFH CFI CGGBP1 CHAD CHCHD2 CHD6 CHMP4B CHODL CHPT1 CHRAC1 CHRNA5 CHRNA9 CIMAP1D CISD1 CKAP2 CKMT1A CKS1B CLEC12A CLEC18B CLEC3B CLEC4F CLHC1 CLIP3 CLN5 CLPSL2 CLVS2 CNGB3 CNIH1 CNIH4 CNNM4 CNTN3 CNTNAP4 CNTNAP5 COL10A1 COQ5 COQ7 COX20 COX7A2L CPEB4 CPNE4 CPS1 CPVL CRABP1 CRCP CREBBP CRHBP CRP CRYGA CRYZ CSE1L CSH1 CSRP1 CST3 CTSS CXCL16 CYB5R3 CYP2A13 CYP4V2 CZIB DAD1 DCAF11 DCBLD1 DDO DDTL DDX1 DDX55 DEK DENND4C DGLUCY DHFR DHTKD1 DHX35 DHX9 DIDO1 DIS3L DLL4 DLX1 DMRT2 DMTN DNA2 DNAAF11 DNAH11 DNAI7 DNAJC15 DNAJC18 DNAL1 DNER DNHD1 DOCK1 DOP1A DPT DPY19L2 DRAM2 DRC8 DSC1 DSCC1 DST DTWD2 DTX3 DTYMK DUOXA1 DUS3L DYNC1LI1 DYNC2I1 DZIP3 ECI2 EDEM2 EFCAB13 EFCAB7 EFHB EFR3A EHD4 EIF2AK1 EIF2B2 EIF4A2 EIF4E2 ENPP1 ENTPD6 EPB41L4A EPB41L5 EPCAM EPDR1 EPHX2 ERAP2 ERV3-1 ETV5 EVC2 EXOC2 EXOSC6 EYA4 F2RL2 F7 FABP2 FABP9 FAM107A FAM13B FAM153A FAM180A FAM216B FAM228A FAM228B FAM78A FAT1 FBXL19 FBXL4 FBXO40 FBXO44 FCHO2 FERMT1 FFAR2 FGD4 FGF17 FGF7 FGF9 FGFBP2 FHIP1A FKBP7 FKTN FLACC1 FLCN FLII FLVCR1 FMO4 FNDC8 FRA10AC1 FREM2 FRK FRMD4B FRMD5 FRMD6 FSTL4 FTSJ3 G6PC3 GALNT10 GALR1 GARIN3 GATC GBP3 GCC2 GCFC2 GCH1 GDI2 GEMIN6 GIMAP2 GLI3 GLIPR1L2 GLRX2 GNB4 GNPNAT1 GNPTAB GNS GPC1 GPC6 GPR137B GPR180 GPR55 GPX4 GPX7 GRIK5 GRIN2C GRIN3B GSKIP GSTM3 GSTM5 GUF1 GXYLT1 GXYLT2 GYG1 GYPC H2AC6 HAGH HAPLN4 HARS2 HAS2 HDAC7 HDDC2 HDHD3 HDLBP HERC1 HHLA1 HIBADH HIBCH HIVEP3 HLA-DRB5 HMGN1 HMGN4 HRNR HSPB7 HYCC1 ICAM2 ID3 IDH3A IDI1 IFI44 IFI44L IFIT5 IFNLR1 IFT38 IFT88 IGFBPL1 IL19 IL32 INCENP INPP4A IQGAP1 IRAG1 IRAG2 IRGM ITGA2 ITGB3BP ITGB8 ITIH4 ITPRID2 IVD JADE1 KANSL1 KATNAL1 KCNA2 KCNC2 KCNG4 KCNH5 KCNJ3 KCTD16 KCTD21 KDM8 KDR KIAA0825 KIF23 KLHL31 KLHL7 KLRB1 KNOP1 KNSTRN KRT7 KRT80 KRT85 KRTAP19-3 LACC1 LACTB2 LAMA5 LAMC2 LANCL1 LAPTM4B LARP6 LARP7 LARS1 LARS2 LCE2B LCTL LGALS1 LGR6 LIMD1 LIN37 LIPG LIPT1 LMOD3 LRBA LRIT3 LRRC10 LRRC37A LRRC47 LRRC58 LRRC7 LRRC8E LSG1 LTAP1 LYAR LYNX1 LYSET LYSMD3 LYZ MAGEF1 MAMSTR MAN2C1 MAP2K5 MAP3K12 MAP3K4 MAPDA MAPK8IP3 MAPRE3 MARCHF2 MAST2 MAST4 MASTL MAVS MCAT MCF2L MCFD2 MCM8 MELK MEPE METAP1 METTL18 METTL4 MFHAS1 MGAT4C MGLL MGME1 MKKS MKRN2 MLLT11 MMP13 MMP20 MNDA MOV10L1 MOXD1 MPDU1 MPHOSPH6 MPP7 MRAP2 MRPL21 MRPL39 MRPL43 MRPL48 MRPL53 MRPL9 MRPS33 MRPS7 MS4A4A MSC MSH3 MSH6 MT1X MT2A MTAP MTARC1 MTARC2 MTFP1 MTFR1L MTG2 MTPAP MTRF1L MTRR MTTP MUC20 MYCL MYO5B MYO6 MYO9A MYOZ1 NAAA NANS NARS1 NARS2 NBAS NBN NCAPD3 NCKIPSD NDRG4 NDUFA9 NDUFAB1 NDUFAF1 NDUFB3 NDUFS5 NEK1 NEK10 NEK2 NEK3 NEMF NEURL1 NF1 NFKBIE NID1 NID2 NKTR NME3 NMRK1 NNT NOAZFP NOC3L NOP10 NOP53 NPLOC4 NPR3 NPRL3 NQO2 NR1D2 NRXN1 NSA2 NSL1 NSUN7 NTAQ1 NTNG2 NTPCR NTRK1 NUCKS1 NUDT2 NUP210L OMA1 OR10G9 OR10J1 OR1J2 OR2AE1 OR2B2 OR51B4 OR56B1 OR6K2 OR7D2 P2RY12 P4HA2 PAAF1 PAFAH1B1 PARP1 PARP2 PARP4 PATE2 PBX3 PCCB PCDH15 PCDHB10 PCDHB4 PCF11 PCGF3 PCIF1 PCNA PCNP PCSK2 PCYOX1 PDCD1LG2 PDE10A PDE12 PDE4DIP PDE5A PDE6D PDHX PDZRN3 PDZRN4 PERP PEX6 PEX7 PFDN1 PFKFB2 PGF PHACTR4 PHF13 PHLPP1 PHYH PHYHD1 PIGK PIGN PIK3IP1 PINLYP PKD1L2 PKDCC PLA2G4C PLA2G5 PLA2R1 PLAGL1 PLCE1 PLEK2 PLEKHH2 PM20D1 PNLDC1 PNMT PNPLA1 PNPLA8 PNPO POFUT3 POLE3 POLI POLR1A POLR2C POLR2D POLR2L PON3 POPDC2 PPA1 PPA2 PPIC PPIL2 PPIL3 PPP1R21 PPP1R3G PPP4R1 PPP6R2 PPT1 PPY PRKACB PRKCA PRKN PRM2 PRMT7 PRR14L PRSS35 PSD3 PSMC4 PSMD13 PTBP3 PTGR1 PTGR2 PTGR3 PTN PTPN5 PUM2 PXDN PXDNL PXK PYROXD1 QRICH1 QRSL1 RAB12 RAB24 RAB2A RAB3A RAB7A RABGGTA RARS1 RASGEF1C RASL11B RASSF8 RBIS RBM33 RBM6 RBP2 RCHY1 RELN REP15 RFK RFWD3 RGS6 RHD RHOBTB1 RHOH RIC8A RIF1 RIMBP3C RLIG1 RMDN3 RNASEH2B RNF144B RNF167 RNPEP RO60 RPF2 RPL22L1 RPL36AL RPL8 RPP14 RPRM RPS14 RPS16 RPS2 RPS23 RPS3 RPS6KA5 RRN3 RSL24D1 RSU1 RUFY3 RUMY1 RWDD2B S100A1 SACK1B SAG SAMD9L SAMM50 SBF2 SCARA3 SCGB2B2 SCML4 SCPEP1 SCRN3 SCUBE2 SCYL2 SEC23IP SEMA3E SENP5 SENP7 SEPTIN2 SEPTIN9 SERTAD4 SETD9 SF3A1 SFRP4 SFXN2 SGCB SH3BGRL2 SH3GLB1 SH3TC2 SH3YL1 SHLD2 SIDT2 SIGLEC15 SIRAL2 SIRPA SIRT3 SLC15A2 SLC24A2 SLC25A12 SLC25A27 SLC26A3 SLC26A9 SLC27A6 SLC2A10 SLC35D1 SLC35E2B SLC35F5 SLC44A5 SLC6A1 SLC9A3 SLC9B1 SLC9B2 SLCO1A2 SLFN5 SMC2 SMDT1 SMIM8 SMLR1 SMPDL3A SMYD3 SMYD4 SNAI2 SNAP29 SNAPC1 SNRNP27 SNRPC SNX19 SNX2 SNX3 SNX6 SOCS5 SOCS6 SOSTDC1 SPATA20 SPATA6 SPATA6L SPATA7 SPATS2L SPHKAP SPINK5 SPRR2F SPRYD4 SPTLC2 SRGAP3 SRP72 SRPRB SRR ST6GALNAC2 STAMBPL1 STC2 STEAP2 STK17A STON2 STPG1 STRN STX8 STXBP4 SUCNR1 SULT1C2 SULT1C4 SULT4A1 SUPT3H SUSD4 SVIP SYCE2 SYNE2 TAFA5 TAPBPL TAS2R10 TAS2R13 TAS2R20 TAS2R31 TAS2R46 TAS2R50 TAS2R7 TAS2R8 TATDN3 TBC1D19 TBX6 TBXAS1 TCN2 TCTN2 TDG TDRD12 TDRD6 TENM2 TENT4B TES TET2 TFB1M TFPT TGFBR3 TGM3 THBS4 THG1L THNSL2 THRB TIFAB TIMCC TIMM10 TIMM22 TLR6 TLX1 TM2D1 TM2D3 TMC3 TMEM106B TMEM114 TMEM116 TMEM128 TMEM143 TMEM163 TMEM165 TMEM176A TMEM176B TMEM181 TMEM182 TMEM185B TMEM186 TMEM209 TMEM220 TMEM232 TMEM44 TMEM50A TMEM50B TMEM63A TMEM80 TMX4 TNFRSF18 TNFRSF19 TNFRSF21 TNN TNRC18 TNRC6C TOMM6 TOR1A TPMT TPRKB TPT1 TRAF6 TRAK2 TRIM66 TRIP12 TRIT1 TRMT61B TRPC1 TRPM1 TRPT1 TSNARE1 TSPAN2 TSPAN9 TTC3 TTLL11 TUBG2 TULP4 TVP23A TXNDC17 TXNL1 TYSND1 UBA6 UBAP2 UBE2D3 UBE2G2 UBR4 UCHL3 UFSP2 UGT2B4 UNC13C UQCRQ USP6 USP7 UTP20 UTP6 VAMP8 VASH2 VAT1 VCAM1 VKORC1 VLDLR VN1R1 VPS13A VPS8 VPS9D1 VSTM2L VTN VWDE WAC WDR33 WDR59 WDR72 WIPF3 WNK4 XKR9 XRCC1 XRRA1 YARS1 YBEY YEATS4 YIPF5 YTHDC2 ZAN ZBTB4 ZC3HAV1L ZFAND2A ZMYM1 ZMYND12 ZNF107 ZNF132 ZNF148 ZNF227 ZNF232 ZNF264 ZNF266 ZNF322 ZNF385B ZNF391 ZNF404 ZNF429 ZNF507 ZNF518B ZNF525 ZNF589 ZNF622 ZNF638 ZNF641 ZNF653 ZNF660 ZNF671 ZNF800 ZNF804B ZNF83 ZNF853 ZNHIT6 ZSCAN23 ZSWIM7 ZYG11B
Column: 41467_2022_27953_MOESM4_ESM.xlsx-Fig1a_eQTLs_atrial_appendage-Ensembl_gene_ID

Genes (91): AAMDC ABHD11 ACADM ACADS ACOT13 ACOT2 ACSF2 ADA AKR1B1 ALAD ALDH7A1 ANXA11 ANXA5 APOA1 APOH ARPC5L BAG3 BASP1 CAPZA1 CAVIN4 CDH13 CLCC1 COL6A6 COQ5 CRYZ CTSB CYCS DGLUCY DNAH6 DNAJC1 ECI2 ENO1 FABP5 FBN1 FGG FKBP2 GOT2 GPNMB GPX1 GSTM3 GSTP1 GSTT2 GSTT2B H4C1 H4C2 H4C3 H4C4 H4C5 H4C6 H4C8 HIBADH HIBCH HP HRG IDH3A LGALS1 LRRC4B MCCC1 MGST3 MXRA7 MYOZ1 NAMPT NDUFS2 NID2 NIPSNAP1 NIPSNAP3A NIPSNAP3B NNT OCIAD1 PDLIM3 PDLIM5 PFKM PGRMC2 PON1 PPA2 RARB RNH1 RTRAF SELENBP1 SERPINA4 SIRT3 SLC25A12 SOD2 SPR TFAM TJP1 TOR1AIP1 TPM3 TUBA8 TXLNB YBX3
Column: 41467_2022_27953_MOESM4_ESM.xlsx-Fig1a_pQTLs_atrial_appendage-Gene

Genes (85): AAMDC ABHD11 ACADM ACADS ACOT13 ACOT2 ACSF2 ADA AKR1B1 ALAD ALDH7A1 ANXA11 ANXA5 APOA1 APOH ARPC5L BAG3 BASP1 CAPZA1 CAVIN4 CDH13 CLCC1 COL6A6 COQ5 CRYZ CTSB CYCS DGLUCY DNAH6 DNAJC1 ECI2 ENO1 FABP5 FBN1 FGG FKBP2 GOT2 GPNMB GPX1 GSTM3 GSTP1 GSTT2 GSTT2B H4C3 H4C8 HIBADH HIBCH HP HRG IDH3A LGALS1 LRRC4B MCCC1 MGST3 MXRA7 MYOZ1 NAMPT NDUFS2 NID2 NIPSNAP1 NIPSNAP3A NIPSNAP3B NNT OCIAD1 PDLIM3 PDLIM5 PFKM PGRMC2 PON1 PPA2 RARB RNH1 RTRAF SELENBP1 SERPINA4 SIRT3 SLC25A12 SPR TFAM TJP1 TOR1AIP1 TPM3 TUBA8 TXLNB YBX3
Column: 41467_2022_27953_MOESM4_ESM.xlsx-Fig1a_pQTLs_atrial_appendage-Ensembl_gene_ID

Genes (12): ACADM AKR1B1 ALDH7A1 CDH13 COQ5 GSTM3 HIBCH IDH3A LGALS1 MYOZ1 NNT SIRT3
Column: 41467_2022_27953_MOESM4_ESM.xlsx-Fig1b_Shared_eQTL_pQTL_coloc-Unnamed_1

Genes (115): ABI3BP ABLIM1 ADI1 ADIPOQ ADK AGL AKR1B1 ALDH9A1 ANKRD1 ANXA6 AOC3 ARHGAP1 ARL6IP5 ASCC3 ASPN ATP5F1C ATP5IF1 ATP5PB ATP5PD ATP5PO BANF1 BCKDHA CAPRIN2 CAST CDH13 CEP192 CFH CFI CHCHD2 CHD6 CHMP4B CISD1 CLEC3B COQ5 COQ7 COX7A2L CRYZ CSRP1 CYB5R3 CZIB DDX1 DGLUCY DOCK1 DPT DTYMK DYNC1LI1 ECI2 EHD4 EPDR1 GDI2 GYG1 H2AC8 H4C13 H4C4 HAGH HIBADH HSPB7 IDH3A IQGAP1 ITIH4 IVD LAMA5 LANCL1 LGALS1 LYZ MKRN2 MTAP NANS NARS1 NDUFA9 NDUFAB1 NDUFB3 NDUFS5 NID1 NID2 PAFAH1B1 PCCB PCDH15 PCYOX1 PDE5A PDHX PNPO PPA1 PPA2 PPT1 PRKACB PRR14L PSMC4 PTGR2 RAB2A RAB7A RPS14 RPS2 RPS23 RPS3 RSU1 S100A1 SAMM50 SGCB SH3BGRL2 SLC25A12 SNX3 SPHKAP SPRYD4 TIMCC TIMM10 TPT1 TXNDC17 TXNL1 UBR4 UCHL3 UQCRQ VAT1 VPS13A VTN
Column: 41467_2022_27953_MOESM4_ESM.xlsx-Fig1c_Only_eQTL_coloc-Unnamed_1

Genes (80): AAMDC ABHD11 ACADM ACADS ACOT13 ACOT2 ACSF2 ADA ALAD ANXA11 ANXA5 APOA1 APOH ARPC5L BAG3 BASP1 CAPZA1 CAVIN4 CLCC1 COL6A6 COQ5 CRYZ CTSB CYCS DGLUCY DNAH6 DNAJC1 ECI2 ENO1 FABP5 FBN1 FGG FKBP2 GOT2 GPX1 GSTM3 GSTP1 H4C1 H4C2 H4C3 H4C4 H4C5 H4C6 HIBADH HIBCH HP HRG LRRC4B MCCC1 MGST3 MXRA7 MYOZ1 NAMPT NDUFS2 NID2 NIPSNAP1 NIPSNAP3A NIPSNAP3B OCIAD1 PDLIM3 PDLIM5 PFKM PGRMC2 PON1 PPA2 RARB RNH1 RTRAF SELENBP1 SERPINA4 SLC25A12 SOD2 SPR TFAM TJP1 TOR1AIP1 TPM3 TUBA8 TXLNB YBX3
Column: 41467_2022_27953_MOESM4_ESM.xlsx-Fig1d_Only_pQTL_coloc-Unnamed_1

Genes (26): ACP1 AGAP5 APOH B9D2 C2 CDC16 CDC25A CENPP CFH CHRNB4 FAT1 FGFBP2 GFRA3 GMCL1 GNB4 MXD1 MYOT NUCKS1 PDZRN3 PPP2R3A SH3YL1 SNRNP27 SPATS2L STEAP2 SYNPO2L ZBTB4
Column: 41467_2022_27953_MOESM4_ESM.xlsx-Fig3a_Cis_QTL_GWAS_overlap-Reported_gene

Genes (29): APOH ATP1B2 BCKDHA CDC16 CENPP CFH CHRNA5 ENTPD6 ERAP2 FAM13B FAT1 FGFBP2 GNB4 GSKIP HLA-DRB5 MTAP MYOZ1 NUCKS1 PCCB PDZRN3 PM20D1 POFUT3 PTGR2 SH3YL1 SLC25A27 SNRNP27 SPATS2L STEAP2 ZNF589
Column: 41467_2022_27953_MOESM4_ESM.xlsx-Fig3a_Cis_QTL_GWAS_overlap-QTL_gene

Genes (13): AK1 ALDOA CKM CYC1 ETFB MYL4 MYL7 PGAM2 PPIF PRDX5 TCAP TNNC1 TOM1L2
Column: 41467_2022_27953_MOESM4_ESM.xlsx-Fig5e_NKX2-5_targets_median_exp-Unnamed_0

Genes (14): AK1 ALDOA CKM CYC1 ETFB MYL4 MYL7 NKX2-5 PGAM2 PPIF PRDX5 TCAP TNNC1 TOM1L2
Column: 41467_2022_27953_MOESM4_ESM.xlsx-Fig6b_NKX2-5_targets_coexpr-Unnamed_0

Genes (174): ABHD10 ACAD10 ACADVL ACAT1 ACO1 ACO2 ACSBG2 ADA ADI1 ADK AHCY AK4 AKR1A1 AKR7A2 ALDH1A1 ALDH1A2 ALDH2 ALDH4A1 ALDH5A1 ALDH6A1 ALDH7A1 ANK2 APOBEC2 APOC1 AQP1 ATP1A2 ATP1B1 ATP5F1A ATP5F1D ATP5MF ATP5PB BCAT2 BDH1 BGN C3 CA1 CA3 CACNA1C CALM1 CALM3 CAT CAV3 CBR1 CKM COQ3 COQ5 COQ7 COQ9 COX4I1 COX5A COX6C CRAT CS CYB5R3 CYC1 CYGB DBT DCXR DDAH2 DLAT DMD ECH1 ECHS1 ECI2 ENO1 ENO3 ERLIN2 ESD ETFA ETFB FH FMOD GCDH GJA5 GLRX GLUD1 GOT1 GPD1L GPI GSS GSTO1 HIBADH HPRT1 HSD17B10 HSD17B4 IDH2 IDH3A IVD KCNJ2 LHPP MCCC1 MCCC2 MCEE ME2 ME3 MPC2 MPST MSRA MTAP MTHFD1 MYBPC3 MYH7 MYL2 NAMPT NDUFA10 NDUFA3 NDUFA5 NDUFA7 NDUFA9 NDUFB10 NDUFB11 NDUFB2 NDUFB3 NDUFB8 NDUFB9 NDUFC2 NDUFS3 NDUFS4 NDUFS6 NDUFS7 NDUFS8 NDUFV1 NDUFV2 NIPSNAP2 NKX2-5 NME1 NT5C OGDH OGN OLA1 OXCT1 P4HB PAFAH1B1 PAM PCCA PCCB PCYOX1 PDE5A PDHA1 PDXK PEPD PGK1 PGM1 PGM2 PGM5 PKP2 PLN PPA1 PRDX4 PRELP PRKAR2B PTGES2 PTGR2 QDPR RYR2 SCN5A SDHA SDHB SDHD SLC25A11 SLC25A12 SLC8A1 STOML2 SUCLA2 SUCLG1 TALDO1 TNNI3 TNNT2 TPI1 UQCR10 UQCRC2 UQCRFS1 VCAN WARS1
Column: 41467_2022_27953_MOESM4_ESM.xlsx-Table2_Trans-QTL_results-Gene_annotations

Genes (438): AADAT AASDH ABCC4 ABCF2 ABHD12 ABLIM1 ACADM ACP6 ACSM5 ACTR8 ACVR1C ADA2 ADAM32 ADIPOQ ADK ADRB2 AGA AGBL3 AGTR1 AJAP1 AKR1B1 AKR1C1 ALDH7A1 ALG8 ANAPC13 ANGPT1 ANKRD26 ANO2 ANO5 ANP32E ARHGAP25 ARHGEF40 ARL16 ASNSD1 ASPA ATG10 ATP1B2 ATP5F1C ATP5IF1 ATP5MC2 ATP5PO ATP8A1 ATRAID B3GALNT2 BANF1 BARD1 BBS2 BCHE BCKDHA BDH2 BET1L BKGD BLTP3A BRINP3 BTBD2 BTN3A2 C12orf57 C1GALT1 C1orf162 C2CD5 CABCOCO1 CACUL1 CALHM5 CASP7 CATSPERT CCDC122 CCDC32 CCDC66 CCDC68 CCDC7 CCDC82 CCDC93 CDC16 CDC26 CDH13 CDK20 CENPP CEP192 CEP63 CFH CGGBP1 CHCHD2 CHODL CHRNA5 CISD1 CKAP2 CLEC12A CLEC3B CLHC1 CNIH4 COQ5 CPNE4 CPVL CRCP CSE1L CTSS CXCL16 CYP4V2 DDTL DDX1 DEK DHFR DIS3L DNAH11 DNAI7 DNAJC15 DNAJC18 DOP1A DRAM2 DRC8 DSCC1 DST DTYMK DYNC2I1 DZIP3 ECI2 EFCAB13 EFHB EFR3A EHD4 EIF2AK1 EIF2B2 EIF4A2 EIF4E2 ENTPD6 EPB41L4A EPCAM EPDR1 EPHX2 ERAP2 ERV3-1 EXOSC6 FABP2 FAM13B FAM216B FAM228A FAT1 FBXL4 FCHO2 FERMT1 FFAR2 FGF7 FGFBP2 FHIP1A FKBP7 FLACC1 FMO4 FRA10AC1 FRK FTSJ3 G6PC3 GALNT10 GATC GBP3 GCC2 GCFC2 GDI2 GLIPR1L2 GNB4 GPC6 GPR137B GPR180 GPX4 GPX7 GRIN2C GSKIP GSTM5 GSTT1 GXYLT2 GYG1 GYPC H2AC6 H3C6 HAGH HDAC7 HDDC2 HERC1 HIVEP3 HYCC1 ID3 IDH3A IFI44 IFIT5 IFT38 IFT88 IGFBPL1 IRAG2 ITGB3BP ITIH4 KANSL1 KDM8 KLHL7 KNOP1 KNSTRN KRT7 LACC1 LACTB2 LAMC2 LAPTM4B LARS2 LGALS1 LIN37 LMOD3 LRBA LRIT3 LRRC37A LRRC47 LRRC7 LRRC8E LTAP1 LYAR MAMSTR MAN2C1 MAPDA MAPRE3 MARCHF2 MASTL MELK METTL18 METTL4 MFHAS1 MOXD1 MPP7 MRPL21 MRPL43 MRPS21 MRPS7 MT1X MT2A MTAP MTARC1 MTFR1L MTPAP MTRF1L MYO5B MYOZ1 NAAA NANS NARS1 NBAS NBN NDUFAB1 NDUFAF1 NDUFS5 NEK1 NEK10 NEK3 NEMF NEURL1 NF1 NKTR NMRK1 NNT NOAZFP NOC3L NOP53 NPLOC4 NPRL3 NQO2 NSA2 NSL1 NUCKS1 OMA1 P2RY12 PAAF1 PARP2 PCCB PCDH15 PCDHB16 PCF11 PCGF3 PCSK2 PDCD1LG2 PDE5A PDZRN3 PFDN1 PHYH PIGK PKD1L2 PLA2G4C PM20D1 PNLDC1 PNPO POLI POLR1A POLR2L PPA1 PPA2 PPIC PPIL2 PPIL3 PPP4R1 PPP6R2 PRKCA PRM2 PRMT7 PRSS35 PSD3 PTBP3 PTGR1 PTGR2 PTN PUM2 PXK PYROXD1 QRSL1 RAB7A RABGGTA RBM6 RCHY1 RELN RGS6 RHD RIF1 RLIG1 RNASEH2B RNF144B RNF167 RO60 RPL22L1 RPL8 RPP14 RPRM RPS23 RPS6KA5 RSL24D1 RSU1 RWDD2B SAMD9L SCPEP1 SEC23IP SENP7 SETD9 SFRP4 SH3TC2 SH3YL1 SIRAL2 SIRPA SIRT3 SLC25A27 SLC27A6 SLC35F5 SLC44A5 SLC6A1 SLFN5 SMC2 SMDT1 SMIM8 SNRNP27 SNX6 SPATA20 SPATA6L SPATA7 SPATS2L SPHKAP SPINK5 SPRR2F SPRYD4 SRGAP3 SRP72 SRR ST6GALNAC2 STC2 STEAP2 STK17A SUCNR1 SULT1C2 SULT1C4 SULT4A1 SUSD4 SVIP SYNE2 TAPBPL TAS2R13 TAS2R14 TAS2R20 TAS2R31 TCN2 TCTN2 TDRD6 TENM2 TET2 TFB1M TFPT THRB TIMM10 TLR6 TMEM116 TMEM128 TMEM176A TMEM176B TMEM209 TMEM220 TMEM50B TMEM63A TMEM80 TOR1A TPMT TPRKB TPT1 TRAK2 TRIM66 TRPC1 TRPT1 TSPAN9 TTC3 TXNDC17 UBE2G2 UCHL3 UFSP2 UGT2B4 USP6 USP7 VKORC1 VN1R1 VPS13A VTN VWDE XKR9 XRCC1 XRRA1 YARS1 YBEY YEATS4 YTHDC2 ZC3HAV1L ZFAND2A ZMYND12 ZNF266 ZNF322 ZNF391 ZNF429 ZNF507 ZNF589 ZNF83 ZSCAN23 ZSWIM7 ZYG11B
Column: 41467_2022_27953_MOESM4_ESM.xlsx-FigS3abi_AFHRI_GTEx_eQTL-Gene

Genes (434): AADAT AASDH ABCC4 ABCF2 ABHD12 ABLIM1 ACADM ACP6 ACSM5 ACTR8 ACVR1C ADA2 ADAM32 ADIPOQ ADK ADRB2 AGA AGBL3 AGTR1 AJAP1 AKR1B1 AKR1C1 ALDH7A1 ALG8 ANAPC13 ANGPT1 ANKRD26 ANO2 ANO5 ANP32E ARHGAP25 ARHGEF40 ARL16 ASNSD1 ASPA ATG10 ATP1B2 ATP5F1C ATP5IF1 ATP5MC2 ATP5PO ATP8A1 ATRAID B3GALNT2 BANF1 BARD1 BBS2 BCHE BCKDHA BDH2 BET1L BKGD BLTP3A BRINP3 BTBD2 BTN3A2 C12orf57 C1GALT1 C1orf162 C2CD5 CABCOCO1 CACUL1 CALHM5 CASP7 CATSPERT CCDC122 CCDC32 CCDC66 CCDC68 CCDC7 CCDC82 CCDC93 CDC16 CDC26 CDH13 CDK20 CENPP CEP192 CEP63 CFH CGGBP1 CHCHD2 CHODL CHRNA5 CISD1 CKAP2 CLEC12A CLEC3B CLHC1 CNIH4 COQ5 CPNE4 CPVL CRCP CSE1L CTSS CXCL16 CYP4V2 DDTL DDX1 DEK DHFR DIS3L DNAH11 DNAI7 DNAJC15 DNAJC18 DOP1A DRAM2 DRC8 DSCC1 DST DTYMK DYNC2I1 DZIP3 ECI2 EFCAB13 EFHB EFR3A EHD4 EIF2AK1 EIF2B2 EIF4A2 EIF4E2 ENTPD6 EPB41L4A EPCAM EPDR1 EPHX2 ERAP2 ERV3-1 EXOSC6 FABP2 FAM13B FAM216B FAM228A FAT1 FBXL4 FCHO2 FERMT1 FFAR2 FGF7 FGFBP2 FHIP1A FKBP7 FLACC1 FMO4 FRA10AC1 FRK FTSJ3 G6PC3 GALNT10 GATC GBP3 GCC2 GCFC2 GDI2 GLIPR1L2 GNB4 GPC6 GPR137B GPR180 GPX4 GPX7 GRIN2C GSKIP GSTM5 GXYLT2 GYG1 GYPC H2AC6 HAGH HDAC7 HDDC2 HERC1 HIVEP3 HYCC1 ID3 IDH3A IFI44 IFIT5 IFT38 IFT88 IGFBPL1 IRAG2 ITGB3BP ITIH4 KANSL1 KDM8 KLHL7 KNOP1 KNSTRN KRT7 LACC1 LACTB2 LAMC2 LAPTM4B LARS2 LGALS1 LIN37 LMOD3 LRBA LRIT3 LRRC37A LRRC47 LRRC7 LRRC8E LTAP1 LYAR MAMSTR MAN2C1 MAPDA MAPRE3 MARCHF2 MASTL MELK METTL18 METTL4 MFHAS1 MOXD1 MPP7 MRPL21 MRPL43 MRPS7 MT1X MT2A MTAP MTARC1 MTFR1L MTPAP MTRF1L MYO5B MYOZ1 NAAA NANS NARS1 NBAS NBN NDUFAB1 NDUFAF1 NDUFS5 NEK1 NEK10 NEK3 NEMF NEURL1 NF1 NKTR NMRK1 NNT NOAZFP NOC3L NOP53 NPLOC4 NPRL3 NQO2 NSA2 NSL1 NUCKS1 OMA1 P2RY12 PAAF1 PARP2 PCCB PCDH15 PCF11 PCGF3 PCSK2 PDCD1LG2 PDE5A PDZRN3 PFDN1 PHYH PIGK PKD1L2 PLA2G4C PM20D1 PNLDC1 PNPO POLI POLR1A POLR2L PPA1 PPA2 PPIC PPIL2 PPIL3 PPP4R1 PPP6R2 PRKCA PRM2 PRMT7 PRSS35 PSD3 PTBP3 PTGR1 PTGR2 PTN PUM2 PXK PYROXD1 QRSL1 RAB7A RABGGTA RBM6 RCHY1 RELN RGS6 RHD RIF1 RLIG1 RNASEH2B RNF144B RNF167 RO60 RPL22L1 RPL8 RPP14 RPRM RPS23 RPS6KA5 RSL24D1 RSU1 RWDD2B SAMD9L SCPEP1 SEC23IP SENP7 SEPTIN2 SETD9 SFRP4 SH3TC2 SH3YL1 SIRAL2 SIRPA SIRT3 SLC25A27 SLC27A6 SLC35F5 SLC44A5 SLC6A1 SLFN5 SMC2 SMDT1 SMIM8 SNRNP27 SNX6 SPATA20 SPATA6L SPATA7 SPATS2L SPHKAP SPINK5 SPRR2F SPRYD4 SRGAP3 SRP72 SRR ST6GALNAC2 STC2 STEAP2 STK17A SUCNR1 SULT1C2 SULT1C4 SULT4A1 SUSD4 SVIP SYNE2 TAPBPL TAS2R13 TAS2R20 TAS2R31 TCN2 TCTN2 TDRD6 TENM2 TET2 TFB1M TFPT THRB TIMM10 TLR6 TMEM116 TMEM128 TMEM176A TMEM176B TMEM209 TMEM220 TMEM50B TMEM63A TMEM80 TOR1A TPMT TPRKB TPT1 TRAK2 TRIM66 TRPC1 TRPT1 TSPAN9 TTC3 TXNDC17 UBE2G2 UCHL3 UFSP2 UGT2B4 USP6 USP7 VKORC1 VN1R1 VPS13A VTN VWDE XKR9 XRCC1 XRRA1 YARS1 YBEY YEATS4 YTHDC2 ZC3HAV1L ZFAND2A ZMYND12 ZNF266 ZNF322 ZNF391 ZNF429 ZNF507 ZNF589 ZNF83 ZSCAN23 ZSWIM7 ZYG11B
Column: 41467_2022_27953_MOESM4_ESM.xlsx-FigS3abi_AFHRI_GTEx_eQTL-Ensembl_gene_ID

Genes (252): AAMDC ACAD10 ACADM ACAT1 ACSF2 ACTN1 ACTN4 ACYP2 ADD3 ADI1 ADK ADPRHL1 AGL ALAD ALDH5A1 ANXA5 ANXA6 AP2A1 APOA1 APOA4 APOD ARF4 ARHGAP1 ARL6IP5 ARPC2 ARPC4 ARPC5 ASPN ATP5PB ATP5PD ATPAF2 BANF1 BCAP29 BLVRA BSG C8orf34 CALR CANX CAP1 CAPZA2 CASQ2 CAST CAT CAVIN4 CBR1 CBR4 CD59 CDH13 CDK5RAP2 CDK5RAP3 CEP192 CFH CHCHD2 CISD1 CKMT2 CLIC4 CLU CNDP2 COL14A1 COL6A6 COQ5 COQ7 COX7A2L CP CRYZ CSTB CTSB CTSZ CZIB DBI DDT DDX1 DGLUCY DLST DNAH6 DNPH1 DPP10 DROSHA DSG2 DSTN ECI2 EHD4 EIF5A ENO1 ENTPD4 EPDR1 ETFDH FAHD1 FKBP2 FSIP2 GCSH GDI2 GLO1 GOT2 GPNMB GPX3 GRPEL1 GSR GSS GSTP1 GSTT2 GSTT2B GYG1 H1-3 HAGH HDHD2 HHATL HIBADH HIBCH HINT1 HSD17B4 HSPG2 IDH2 IDH3A ILK IMPA1 IQGAP1 ISOC1 ITGA7 ITIH2 ITIH4 IVD LAMB1 LGALS1 LHPP LILRA3 LIMS1 LONP1 LRPPRC LYZ MAP1B MCCC1 ME1 MFN2 MIF MKRN2 MTHFD1 MXRA7 MYBPHL MYH11 MYL12A MYL4 MYOZ2 NARS1 NDUFA10 NDUFA12 NDUFA9 NDUFAB1 NDUFC2 NDUFS2 NDUFS5 NDUFV3 NIPSNAP1 NIPSNAP3A NME1 NNT NPPA NUBPL OGN PACSIN2 PARK7 PARP14 PARVA PATJ PCCB PCDH15 PCMT1 PDHB PDHX PDLIM3 PEPD PFKL PGAM1 PGM2 PGRMC2 PI16 PLXDC2 PNPO PON1 PPA1 PPA2 PPIA PPP1CB PPP1R7 PPP2R1A PPT1 PRDM5 PRKAR1A PRKAR2B PSMA3 PSMA4 PSMB1 RAB2A RAP1A RCN1 RPAP1 RPL13 RPL9 RPN1 RPS20 RPS23 RPS24 RPS28 RPS3 RPS8 RPS9 RPSA RSU1 RTN4 SAMM50 SCARB2 SCRN2 SDHA SELENBP1 SERPINC1 SH3BGRL3 SIRT3 SIRT5 SOD3 SORD SPHKAP SRI STOM STOML1 SUCLA2 SULT1A2 SUOX TBC1D4 TBCA TBCB TFAM TFG TIMCC TIMP3 TMEM126A TMT1B UBR4 UBXN6 UGGT1 UQCRH USO1 VAMP3 VAPB VPS13A VPS29 VTN XIRP2 XRCC5 YBX3 YWHAB YWHAQ YWHAZ
Column: 41467_2022_27953_MOESM4_ESM.xlsx-FigS3ci_GTEx_eQTL_AFHRI_pQTL-Gene

Paper: PMC8782899 (part 1 of 2)
